Paper: PMC13720017
Source: Rummagene, which extracts columns of genes from supplementary tables. Genes are given as human symbols even where the study used another organism, and not in the table's order.

Column: 41467_2026_78960_MOESM4_ESM.xlsx-XL-MS-Unnamed_1
Genes (6): RPL26 RPS13 RPS16 RPS18 RPS23 RPS5
